Paper: PMC5546318
Gene lists read by software from the paper's tables and supplementary files (Rummagene). Names were converted to human gene symbols, whatever the organism studied; row order is not kept.

Column: v1.xml-Table_1-Protein
Genes (15): ATM, ATR, BLM, BRCA1, CHEK1, EME1, FANCD2, HUS1, MUS81, NHEJ1, RAD51, RAD52, REV3L, TOP1, WRN
